Paper: PMC9745484 (part 5 of 24)
Source: Rummagene, which extracts columns of genes from supplementary tables. Genes are given as human symbols even where the study used another organism, and not in the table's order.

Column: JCSM-13-3106-s001.xlsx-Sheet1-name_2
Caption: and DLK1 and inhibitors of cell cycle (CDKN1C) implicating a satellite‐like cell population (Table **S2**)  Table S2. Enrichment of snSeq clusters  Click here for additional data file
Genes (2081): A2M, AARS1, ABCA1, ABCA10, ABCA12, ABCA3, ABCA6, ABCA8, ABCA9, ABCC9, ABCG1, ABHD3, ABI3BP, ABLIM2, ABLIM3, ACACA, ACADVL, ACAN, ACAT2, ACOT11, ACOX2, ACSL4, ACSM6, ACTA1, ACTA2, ACTB, ACTC1, ACTG1, ACTG2, ACTN2, ACTR3, ACVR2A, ADAM32, ADAM33, ADAMTS1, ADAMTS10, ADAMTS12, ADAMTS19, ADAMTS2, ADAMTS3, ADAMTS5, ADAMTS6, ADAMTS7, ADAMTS9, ADAMTSL1, ADAR, ADCY1, ADCY2, ADCYAP1, ADD2, ADD3, ADGRA2, ADGRB3, ADGRE2, ADGRG2, ADGRL1, ADGRL3, ADGRV1, ADIPOR2, ADRA1B, ADSL, AFAP1L1, AFAP1L2, AFF1, AFF2, AFF3, AFG3L2, AGBL1, AGBL3, AGMO, AGTPBP1, AGTR1, AHI1, AIMP2, AK1, AKAP1, AKAP12, AKAP13, AKAP17A, AKAP6, AKNA, AKR1C1, AKT1, AKT3, ALCAM, ALDH1A2, ALDH1L2, ALDH2, ALDH7A1, ALG2, ALKAL2, ALPK3, ALX4, AMOT, AMOTL2, ANAPC10, ANAPC7, ANGPT1, ANGPTL4, ANK1, ANK2, ANK3, ANKRD26, ANKRD33B, ANKRD6, ANKS1B, ANLN, ANO10, ANO4, ANO5, ANOS1, ANPEP, ANTXR1, ANXA1, ANXA5, AP3S1, APBA1, APBB2, APCDD1, APLF, APOE, AR, ARFGEF3, ARHGAP18, ARHGAP20, ARHGAP21, ARHGAP24, ARHGAP26, ARHGAP28, ARHGAP31, ARHGAP33, ARHGAP42, ARHGAP6, ARHGAP9, ARHGEF10, ARHGEF10L, ARHGEF17, ARHGEF2, ARHGEF26, ARHGEF28, ARHGEF4, ARHGEF40, ARHGEF6, ARID3A, ARID5B, ARK2C, ARL14EP, ARL15, ARL4A, ARLN, ARNT2, ARPP21, ARRB1, ARSJ, ASAP2, ASB1, ASB18, ASB5, ASB9, ASMTL, ASPN, ASRGL1, ASS1, ASTN1, ASTN2, ASXL3, ATAD1, ATCAY, ATF4, ATF5, ATN1, ATOSA, ATP10A, ATP10D, ATP11A, ATP1A2, ATP2A1, ATP2B4, ATP2C1, ATP5PD, ATP8A2, ATRNL1, AUTS2, AXIN2, AZIN2, B2M, B3GLCT, B4GALNT3, BAALC, BACH2, BAG1, BAG2, BAHCC1, BARX2, BASP1, BBOF1, BBS9, BCL11A, BCL2L2, BCL6, BCL7C, BEST3, BET1, BEX2, BHLHE40, BHMT, BHMT2, BICC1, BICDL1, BIN1, BLOC1S2, BLTP1, BMAL1, BMP5, BMP7, BMPR1B, BNC2, BOC, BRINP1, BRINP3, BROX, BTG2, BTG3, BTNL2, C12orf60, C12orf75, C1QTNF3, C1orf54, C21orf58, C6, C7, C8orf34, C9, CA10, CA11, CAAP1, CACHD1, CACNA1A, CACNA1B, CACNA1C, CACNA1E, CACNA1G, CACNA1S, CACNA2D1, CACNA2D3, CACNB1, CACNG4, CACYBP, CADM1, CADM2, CADPS, CADPS2, CALCRL, CALD1, CALN1, CAMK1D, CAMTA1, CAP2, CAPN3, CAPN6, CAPRIN2, CARMIL1, CARS1, CASK, CASP6, CASQ2, CASS4, CASZ1, CATSPERE, CAVIN1, CBR4, CC2D2A, CCBE1, CCDC141, CCDC146, CCDC148, CCDC150, CCDC178, CCDC179, CCDC34, CCDC39, CCDC50, CCDC80, CCDC85A, CCN1, CCN2, CCN4, CCND2, CCPG1, CCSER1, CCZ1, CD109, CD151, CD36, CD37, CD46, CD47, CD55, CD96, CD99, CDC42EP3, CDC42EP5, CDH11, CDH13, CDH15, CDH23, CDH4, CDKL2, CDKL5, CDKN1A, CDON, CEACAM1, CEBPB, CEBPG, CECR2, CELF2, CELSR1, CEP112, CEP164, CEP41, CEP63, CEP89, CEP95, CERS3, CERS6, CFAP20DC, CFAP210, CFAP44, CFAP69, CFH, CFI, CFL2, CHAMP1, CHD3, CHD7, CHL1, CHN1, CHRM3, CHRNA1, CHRNB1, CHRND, CHRNG, CHSY3, CIP2A, CKB, CKM, CLDN18, CLIC1, CLIP1, CLIP4, CLMP, CLSTN2, CLVS1, CMTM8, CMYA5, CNBP, CNKSR3, CNMD, CNN2, CNN3, CNOT6L, CNTLN, CNTN4, CNTN5, CNTN6, CNTNAP1, CNTNAP3, CNTNAP3B, CNTNAP4, CNTNAP5, COA4, COBL, COBLL1, COG2, COL11A1, COL11A2, COL12A1, COL13A1, COL14A1, COL15A1, COL16A1, COL19A1, COL1A1, COL1A2, COL21A1, COL22A1, COL23A1, COL24A1, COL26A1, COL27A1, COL28A1, COL2A1, COL3A1, COL4A1, COL4A2, COL4A5, COL4A6, COL5A1, COL5A2, COL5A3, COL6A1, COL6A2, COL6A3, COL8A1, COL9A1, COLEC12, COMMD3, COQ8A, CORIN, COX5B, COX7A2L, COXFA4L2, CPA6, CPAMD8, CPAP, CPEB1, CPEB4, CPNE4, CPT1A, CRABP1, CRACD, CREB3L1, CREB5, CRIM1, CRISPLD1, CRYAB, CRYL1, CSGALNACT1, CSMD1, CSMD2, CSMD3, CSNK1A1, CSRNP3, CSRP2, CTDNEP1, CTH, CTNND2, CTSC, CUEDC1, CUTC, CUX1, CUX2, CXCL12, CXXC4, CXXC5, CYB5R1, CYBRD1, CYP1B1, CYP27C1, CYP39A1, CYREN, CYRIA, DAAM2, DAB2, DACH1, DACT3, DAG1, DAP, DAP3, DCBLD1, DCC, DCHS1, DCLK1, DCLRE1C, DCN, DCX, DDHD1, DDIT3, DDIT4, DDR2, DDX24, DDX60L, DENND1B, DENND2B, DENND6B, DES, DGKB, DGKH, DGKI, DHCR24, DHRS7B, DHX32, DIP2C, DIPK2A, DISC1, DIXDC1, DKK2, DLC1, DLG2, DLG5, DLGAP2, DLK1, DLL1, DMD, DMGDH, DMRT2, DNAH14, DNAH17, DNAH7, DNAJB9, DNAJC5, DNER, DNM1, DNM3, DOCK1, DOCK4, DOCK5, DOCK9, DPF3, DPP6, DPPA4, DPYD, DPYSL5, DR1, DRC11, DSCAM, DSCAML1, DSE, DST, DSTN, DTNA, DTNB, DTX3, DTX4, DUSP14, DUSP5, DYSF, DZIP1L, EAF2, EBF1, EBF2, EBF3, EBF4, ECT2, EDNRA, EDNRB, EEF1AKMT1, EEIG1, EEPD1, EFNA5, EFNB2, EFR3B, EGF, EGFL6, EGFLAM, EGFR, EGLN3, EGR1, EGR3, EHBP1, EHBP1L1, EIF4E2, EIF4EBP1, ELAVL2, ELAVL3, ELAVL4, ELMOD1, ELN, ELOVL2, ELOVL6, EMC10, EMID1, EMILIN1, EMILIN2, EML4, EML5, EMP1, EMP2, ENO2, ENO3, ENPEP, ENPP1, ENTPD7, ENTREP1, EPB41L4A, EPDR1, EPHA3, EPHA4, EPHA7, EPHB4, EPM2A, EPN2, EPSTI1, EPYC, ERBB3, ERBB4, ERC2, ERCC1, ERG, ERMAP, ERN1, ERRFI1, ESR1, ESR2, ETS1, ETV5, EXOSC6, EXPH5, EXT1, EYA1, EYA2, EZH1, FADS1, FADS3, FAF2, FAM114A1, FAM151A, FAM151B, FAM20A, FAM219A, FAM227B, FAM76A, FANCB, FANCL, FAP, FARP1, FASTKD1, FAT4, FBLIM1, FBLN2, FBLN5, FBN1, FBN2, FBN3, FBP2, FBXL12, FBXL13, FBXL14, FBXL20, FBXL7, FBXO16, FBXO24, FBXO32, FCHSD2, FDFT1, FDPS, FEM1B, FERMT2, FEZ1, FGD1, FGD4, FGD6, FGF1, FGF10, FGF12, FGF13, FGF14, FGF7, FGF9, FGFR4, FHIP1A, FHL3, FHOD1, FHOD3, FIGN, FKBP5, FLACC1, FLI1, FLNB, FLRT2, FMN1, FMN2, FMNL2, FMNL3, FMO1, FNBP1, FNBP1L, FNDC1, FNDC3B, FOS, FOSB, FOXN2, FOXO1, FOXO3, FOXO6, FOXP1, FOXP4, FRAS1, FREM2, FRMD4A, FRMD5, FRMD8, FRMPD1, FRMPD4, FRY, FRZB, FSAF1, FST, FSTL1, FSTL3, FSTL4, FTH1, FUT2, FUT8, FUT9, FXYD6, FZD3, FZD4, GAB1, GAB2, GABBR2, GABRA2, GABRB3, GABRE, GADD45A, GALNT10, GALNT13, GALNT8, GAREM1, GARNL3, GAS2, GAS7, GATA6, GATAD1, GATM, GBE1, GBP1, GCLC, GCNA, GCNT1, GDAP1, GDF15, GEM, GFOD1, GFPT1, GFPT2, GHR, GJC1, GK5, GLCE, GLI2, GLI3, GLIPR1L1, GLIS1, GLIS3, GLRA2, GNAL, GNAQ, GOLGA8A, GOLPH3L, GOPC, GOT1, GP6, GPAT3, GPC2, GPC3, GPC4, GPC6, GPM6A, GPM6B, GPNMB, GPR137B, GPR137C, GPR158, GPR176, GPR18, GPR180, GPR82, GPRC5B, GPT2, GRAMD1B, GRAMD1C, GRAMD2B, GRB2, GREB1L, GREM2, GRIA2, GRIA4, GRID2, GRIK3, GRIN2B, GRIP1, GRIP2, GRK5, GRM5, GRM8, GSG1L, GSTM2, GSTO1, GUCY1A1, GUCY1A2, GULP1, GXYLT2, HAPLN1, HAS2, HDAC9, HECW2, HEG1, HELB, HEPH, HEPHL1, HERPUD1, HES1, HES6, HHAT, HIC1, HIP1R, HIVEP1, HIVEP2, HMCN1, HMGA2, HMGCR, HMGCS1, HOXA3, HOXC4, HOXC6, HOXC8, HOXC9, HOXD3, HPSE2, HR, HRH1, HS6ST1, HS6ST3, HSD17B11, HSD17B14, HSP90B1, HSPA12A, HSPA12B, HSPA9, HSPB3, HSPG2, HSPH1, HTR7, HTRA1, HUNK, HYOU1, IARS1, ID1, ID4, IDH3A, IDI1, IER2, IFI16, IFI44, IFI44L, IFNAR2, IFNGR2, IFT122, IFT25, IFT56, IFT57, IFT88, IGF1, IGF2BP3, IGFBP2, IGFBP3, IGFBP5, IGFBP7, IGFN1, IGLON5, IGSF3, IKBKB, IL11RA, IL12RB2, IL13RA1, IL17RD, IL1R1, IL1RAP, IL1RAPL1, IL1RAPL2, IL32, IL7, INHBA, INPP1, INPP4B, IPCEF1, IQCJ-SCHIP1, IQCN, IRAG1, ISCA1, ISLR, ISM1, ITGA11, ITGA5, ITGA7, ITGA9, ITGB6, ITGB8, ITIH5, ITM2A, ITM2C, ITPR1, ITPR2, ITPRIP, ITSN1, JAM2, JAM3, JARID2, JDP2, JMY, JPH1, JPH2, JSRP1, JTB, JUN, JUNB, JUND, JUP, KALRN, KANK2, KANK4, KAT6B, KATNAL1, KAZN, KCNB2, KCNC1, KCND2, KCND3, KCNE4, KCNH7, KCNH8, KCNIP4, KCNK1, KCNK2, KCNMB4, KCNN2, KCNQ5, KCTD1, KCTD12, KCTD16, KCTD8, KDELR3, KDM4C, KEAP1, KHDRBS3, KIAA0408, KIAA1217, KIAA1549L, KIAA1755, KIF13B, KIF18A, KIF1A, KIF21A, KIF24, KIF26B, KIF3C, KIF5B, KIRREL1, KLF12, KLF2, KLF5, KLF6, KLF7, KLHDC10, KLHDC8A, KLHL13, KLHL15, KLHL24, KLHL31, KLHL41, KLHL5, KREMEN1, KREMEN2, KRT10, KY, L1TD1, L3MBTL3, LAMA2, LAMA3, LAMA4, LAMA5, LAMB1, LAMC3, LARGE1, LARP1B, LARP4, LARP6, LARS1, LBH, LDB2, LDB3, LDLR, LDLRAD4, LECT2, LGR4, LGR5, LHFPL2, LHFPL3, LHFPL6, LIFR, LIMA1, LIMD2, LIN28B, LIN7A, LINGO2, LITAF, LMNA, LMNTD1, LMO4, LMO7, LMOD1, LMOD3, LNPK, LNX1, LONRF2, LOXL2, LPAR1, LPIN2, LPP, LRFN5, LRIF1, LRIG3, LRP1B, LRP2BP, LRRC17, LRRC37B, LRRC39, LRRC3B, LRRC49, LRRC4C, LRRC8D, LRRIQ1, LRRK2, LRRN2, LRRTM3, LRRTM4, LRTM1, LSAMP, LSS, LTBP1, LTBP3, LUM, LURAP1L, LYPD6, LYPD6B, LZTS1, MAGI1, MAGI2, MAMLD1, MAMSTR, MAN1A1, MAN1C1, MAP1B, MAP2K6, MAP3K1, MAP3K5, MAP4K1, MAP6, MAPT, MARCHF1, MARCHF3, MARK1, MARK3, MAST4, MATN1, MB21D2, MBNL1, MCC, MCEE, MCF2L2, MCL1, MCTP1, MCTP2, MCUB, MDFIC, MDGA1, MDGA2, MDK, ME1, MECOM, MECR, MEF2C, MEGF11, MEGF6, MEIS1, MEIS2, MEOX1, MEOX2, MERTK, MET, METRN, MFAP2, MFAP4, MFGE8, MFSD11, MGAT3, MGAT4C, MGMT, MGP, MICAL1, MIGA1, MINDY4, MIS12, MIS18BP1, MITF, MIX23, MKRN3, MKX, MLF1, MLIP, MLXIPL, MME, MMP14, MMP16, MN1, MOB3B, MOK, MORC4, MOSPD1, MOXD1, MPC1, MPHOSPH6, MPPED2, MPZL1, MRC2, MRLN, MROH7, MROH9, MRPL57, MRPS21, MRS2, MSMO1, MSR1, MSRB3, MTA3, MTCL3, MTERF4, MTG1, MTHFD1L, MTHFD2, MTHFD2L, MTMR10, MTMR11, MTMR7, MTUS1, MTUS2, MUSK, MUTYH, MVD, MXRA5, MYADM, MYBPC1, MYBPC2, MYBPH, MYH10, MYH15, MYH3, MYH8, MYH9, MYL1, MYL11, MYL12A, MYL4, MYLK4, MYO18B, MYO1B, MYO5B, MYOF, MYOG, MYOM1, MYOM3, MYOT, MYOZ2, MYPN, MYT1L, N4BP2, N4BP2L1, N4BP2L2, NAA11, NAALAD2, NAB1, NADK2, NALF1, NAV1, NAV2, NAV3, NBL1, NCALD, NCAM2, NCAPG, NCAPG2, NCKAP5, NCOA7, NDRG1, NDST4, NDUFA10, NDUFA5, NDUFAF4, NDUFB9, NEB, NEBL, NECTIN1, NECTIN2, NECTIN3, NEDD4, NEDD9, NEFM, NEK6, NELL1, NEXMIF, NFASC, NFATC1, NFATC2, NFE2L3, NFIA, NFIB, NFIC, NFIL3, NFIX, NFX1, NGF, NHS, NHSL2, NIBAN1, NID1, NID2, NIFK, NIPAL2, NIPSNAP1, NKAIN1, NKAIN4, NKAPD1, NKD1, NKD2, NLGN1, NLGN2, NLGN4X, NMNAT2, NMRK1, NOAZFP, NOL3, NOP16, NOPCHAP1, NOS1AP, NOTCH2, NOX4, NPAS2, NPAS3, NPNT, NPR3, NR3C1, NR4A3, NRBF2, NRBP2, NRCAM, NRG1, NRG2, NRG3, NRK, NRL, NRP2, NRXN1, NSG2, NSUN4, NTM, NTNG1, NTRK2, NTRK3, NUAK1, NUCB2, NUDCD2, NUF2, NUP210L, NUP98, NUPR1, NUSAP1, NVL, NXPH1, NXPH2, NYNRIN, OAF, OAT, OGDH, OGFRL1, OGN, OGT, OLFM2, OLFML3, ONECUT2, OPCML, ORAI2, ORC6, OSBPL5, OSBPL6, OTUD7A, OXCT1, OXR1, P2RY14, P3H2, P4HA2, PAAF1, PAGR1, PAK1, PALLD, PALMD, PAMR1, PAPSS2, PARD3, PARD6G, PARM1, PARP16, PARP9, PARVA, PAWR, PAX2, PAX3, PAX7, PAX9, PBX1, PBX4, PC, PCBP3, PCDH11X, PCDH17, PCDH18, PCDH7, PCDH9, PCGF5, PCK2, PCLO, PCNP, PCOLCE, PCOLCE2, PCSK2, PCSK5, PCSK6, PCSK7, PDE1C, PDE3B, PDE4B, PDE4DIP, PDE7B, PDE8B, PDE9A, PDGFA, PDGFRA, PDGFRB, PDGFRL, PDIA5, PDLIM3, PDLIM4, PDLIM5, PDS5B, PDZD2, PDZRN3, PDZRN4, PEAR1, PEG10, PELI1, PER1, PER3, PEX2, PEX5L, PFKP, PGBD5, PGM5, PGPEP1, PGRMC1, PGRMC2, PHACTR3, PHGDH, PHKA1, PHKG1, PHLDB2, PHLPP1, PHYHIPL, PI15, PIEZO1, PIEZO2, PIGC, PIK3R1, PIK3R3, PINX1, PIP4K2B, PIR, PITPNC1, PITPNM2, PITX2, PKHD1, PKIA, PKP2, PLA2G4A, PLA2G4C, PLAC1, PLAC9, PLAGL1, PLCB1, PLCB4, PLCXD1, PLD1, PLD5, PLEKHA5, PLEKHA7, PLEKHG2, PLEKHH1, PLEKHH2, PLGRKT, PLOD1, PLPP1, PLPP3, PLPPR1, PLSCR1, PLXDC1, PLXDC2, PLXNA2, PLXNA4, PM20D1, PMEPA1, PMF1, PMP22, PNMA2, PNN, PNPLA3, POLD3, POLE, POLE2, POPDC1, PPARD, PPARG, PPARGC1B, PPFIA4, PPIB, PPM1E, PPM1L, PPP1R14C, PPP1R3B, PPP1R3C, PPP1R3E, PPP2R5A, PPP3CA, PRDM16, PRDM6, PRDM8, PRDX6, PREX2, PRICKLE1, PRICKLE2, PRKAA2, PRKAB2, PRKAR1B, PRKCA, PRKCB, PRKCE, PRKD1, PRKG1, PRKG2, PRLR, PRMT8, PROM1, PROX1, PRPSAP1, PRR16, PRRX1, PRRX2, PRUNE2, PSAT1, PSIP1, PSMD11, PSMD8, PSTPIP2, PTBP3, PTCH2, PTGFR, PTGFRN, PTH1R, PTK7, PTN, PTP4A2, PTPN12, PTPN13, PTPN2, PTPRG, PTPRM, PTPRN2, PTPRO, PTPRT, PTPRZ1, PTX3, PURA, PURB, PURG, PWWP3B, PXK, PXYLP1, PZP, QKI, R3HDM2, RAB11A, RAB23, RAB27A, RAB31, RAB3C, RAB8B, RABGAP1L, RAD18, RAD51B, RAI14, RALGDS, RALYL, RAP1GAP2, RAPGEF2, RAPGEF4, RAPSN, RASGRF2, RASSF4, RASSF8, RAVER2, RBFOX1, RBFOX2, RBL1, RBM19, RBM20, RBM24, RBMS3, RBPMS, RCBTB2, REC8, RECK, REEP1, REEP5, RELN, REPS2, RETREG1, REXO2, RFTN2, RFX3, RGMA, RGS2, RGS20, RHBDL3, RHD, RHOJ, RHOU, RHPN2, RIC3, RIF1, RIMBP2, RIMS2, RIMS4, RIN3, RIOK2, RIPK2, RIPOR1, RMND1, RND3, RNF123, RNF144B, RNF150, RNF157, RNF175, RNF180, RNF212, RNPC3, RNPS1, ROBO1, ROBO2, ROCK2, ROR1, ROR2, RORA, RPGRIP1L, RPL36AL, RPS27L, RPS6KA6, RRAGD, RRBP1, RRP12, RSF1, RSKR, RSL1D1, RSPO2, RSU1, RTL8C, RTN1, RTN3, RUNX1, RUNX1T1, RYR1, RYR2, S100B, S1PR3, SALL3, SAMD14, SAMD3, SAMD5, SAR1B, SARM1, SASH1, SATB2, SATL1, SAXO1, SCARA3, SCN1A, SCN3A, SCN3B, SCN7A, SCN8A, SCN9A, SCO1, SCRN1, SCUBE1, SDK1, SEC16B, SEC24D, SEC61G, SEL1L, SEL1L3, SEMA3A, SEMA5A, SEMA5B, SEPTIN11, SEPTIN4, SEPTIN6, SEPTIN9, SERGEF, SERPINB6, SERPINE2, SERPINI1, SESN2, SESN3, SETBP1, SETD7, SETDB1, SEZ6L, SFI1, SFMBT2, SFRP1, SGCA, SGCD, SGTB, SH2D3C, SH3D19, SH3KBP1, SH3PXD2B, SH3RF1, SHANK2, SHC1, SHC3, SHISA6, SHISA9, SHMT1, SHROOM2, SHROOM4, SHTN1, SIGIRR, SIM2, SIMC1, SIPA1L1, SIX4, SKAP2, SKP2, SLAIN1, SLC15A2, SLC15A4, SLC16A10, SLC16A2, SLC16A7, SLC19A2, SLC1A2, SLC1A3, SLC22A23, SLC24A2, SLC24A3, SLC25A37, SLC25A4, SLC25A43, SLC29A1, SLC2A1, SLC2A10, SLC2A3, SLC33A1, SLC35F1, SLC35F4, SLC38A4, SLC39A14, SLC40A1, SLC41A1, SLC41A2, SLC44A1, SLC46A3, SLC4A10, SLC5A4, SLC67A2, SLC7A1, SLC7A11, SLC7A2, SLC7A5, SLC8A3, SLC9A9, SLF2, SLFN11, SLFN5, SLIT1, SLIT3, SMAD5, SMAD6, SMARCA1, SMARCA2, SMIM10L1, SMIM36, SMOC2, SMPX, SMYD1, SNAI3, SNAP25, SNAP91, SNCAIP, SNORC, SNTB2, SNTG1, SNX10, SNX18, SNX25, SNX30, SORBS1, SORBS2, SORCS1, SORCS3, SOX4, SOX5, SOX6, SP100, SP140L, SPACA6, SPAG1, SPAG17, SPARCL1, SPATA13, SPATS2L, SPDYE18, SPEF2, SPIRE1, SPOCK1, SPON1, SPRED1, SPSB1, SPSB4, SPTB, SPTBN4, SQLE, SQSTM1, SRGAP1, SRGAP3, SRL, SRPK3, SRPRB, SRPX, SRPX2, SRRM1, SRRM2, SRRM3, SRRM4, SRSF1, SSBP3, SSC4D, SSUH2, ST3GAL2, ST3GAL5, ST3GAL6, ST6GAL2, ST6GALNAC3, ST6GALNAC5, ST8SIA2, ST8SIA5, ST8SIA6, STAC3, STARD13, STARD4, STARD7, STARD8, STARD9, STEAP2, STK3, STK32B, STMN2, STON2, STOX2, STRA6, STRIP2, STS, STUM, STX16, SUFU, SUGCT, SULF2, SULT1E1, SUMF1, SUSD1, SUSD4, SV2C, SVEP1, SVIL, SVIP, SYCP2L, SYK, SYN2, SYN3, SYNDIG1, SYNE2, SYNE3, SYNGAP1, SYNPO, SYNPO2, SYPL2, SYT1, SYT10, SYT11, SYTL2, SYTL3, TAC1, TACR1, TAF1D, TAF4B, TAFA1, TAFA2, TAFA5, TAGLN, TBC1D20, TBC1D2B, TBC1D32, TBC1D8, TBC1D8B, TBCD, TBL1X, TBX18, TBX2, TBX3, TCEA1, TCEA3, TCF4, TCF7L1, TCF7L2, TEAD2, TEAD4, TECR, TEK, TENM3, TENM4, TENT5A, TERF2IP, TES, TET2, TEX264, TGFB1I1, TGFB2, TGFBI, TGFBR3, THBS1, THBS2, THBS3, THEM4, THRB, THSD4, THSD7A, THSD7B, TIAM1, TIMM8B, TIMM9, TIMP1, TIMP2, TLCD2, TLE1, TLE4, TLL1, TLN2, TMED2, TMEFF2, TMEM117, TMEM127, TMEM132B, TMEM132D, TMEM135, TMEM14A, TMEM167A, TMEM170B, TMEM176B, TMEM178B, TMEM192, TMEM220, TMEM232, TMEM233, TMEM26, TMEM267, TMEM38A, TMEM44, TMEM67, TMOD1, TMPRSS15, TMTC1, TMTC2, TMTC4, TNC, TNFAIP8, TNFRSF12A, TNMD, TNNC1, TNNC2, TNNI1, TNNI2, TNNT1, TNNT2, TNNT3, TNRC18, TNS2, TNS3, TNXB, TOP6BL, TOX, TOX3, TP53, TP53I3, TP53INP1, TP63, TPCN1, TPD52, TPD52L1, TPM1, TPM4, TPRG1, TPST1, TRABD2B, TRAF5, TRDN, TRIB3, TRIM38, TRIM5, TRIM54, TRIM55, TRIM56, TRIM66, TRIM72, TRIM9, TRIOBP, TRPA1, TRPC1, TRPC4, TRPC7, TRPS1, TSBP1, TSEN54, TSHZ1, TSHZ2, TSPAN13, TSPAN18, TSPAN5, TSPAN7, TSPYL4, TTC21A, TTC23L, TTC28, TTC39C, TTC6, TTC8, TTLL11, TTLL7, TTN, TTYH3, TUBA1A, TUBB2B, TUBD1, TUG1, TUSC3, TWIST1, TWIST2, TXLNB, TXNDC16, TXNIP, UACA, UBASH3B, UBE2D1, UBE2J1, UCK2, UFM1, ULK2, UNC13C, UNC45B, UNC5C, UNC5D, UNC79, UNC80, UPP2, UQCC1, UQCRFS1, UQCRH, USO1, USP53, UST, UTP23, UTRN, VAV2, VAV3, VCAM1, VCAN, VCL, VEGFA, VGLL2, VGLL3, VGLL4, VIM, VIPR2, VSIG10L2, VSTM4, VWC2, VWCE, WARS1, WASF1, WDHD1, WDR86, WDR90, WHRN, WIF1, WIPF3, WLS, WNT11, WNT5A, WNT5B, WSCD1, WT1, WWC1, WWTR1, XBP1, XIRP2, XKR4, XPOT, XYLT1, YAE1, YAP1, YARS1, YPEL5, YWHAZ, ZBED8L, ZBTB18, ZBTB20, ZBTB24, ZBTB7C, ZC3HC1, ZCCHC24, ZDHHC14, ZDHHC2, ZDHHC8, ZEB1, ZEB2, ZFHX2, ZFHX3, ZFHX4, ZFP36, ZFPM2, ZFYVE28, ZGPAT, ZHX1, ZIC1, ZIC2, ZIC4, ZMAT3, ZNF100, ZNF141, ZNF146, ZNF189, ZNF274, ZNF320, ZNF385B, ZNF385D, ZNF420, ZNF438, ZNF462, ZNF521, ZNF536, ZNF540, ZNF555, ZNF561, ZNF608, ZNF618, ZNF622, ZNF623, ZNF639, ZNF680, ZNF701, ZNF717, ZNF730, ZNF766, ZNF770, ZNF780B, ZNF800, ZNF804A, ZNF804B, ZNF827, ZNF846, ZNF852, ZRANB2, ZYX
